Paper: PMC9448871
Source: Rummagene, which extracts columns of genes from supplementary tables. Genes are given as human symbols even where the study used another organism, and not in the table's order.

Column: pore-28-1610608.nxml--Osteopontin_isoforms
Caption: significantly positively correlated with the presence of metastasis (OR = 1.931, p = 0.044) (**Table 4**)  Logistic regression analyses of the gene expressions OPN splice variants and integrins in relation of metastasis formation of malignant melanomaOPNaOPNbOPNcOPN4OPN5IntegrinsITGA2ITGA3ITGA5ITGA6ITGA9ITGAVITGB1ITGB3
Genes (10): ITGB3, ITGAV, ITGA9, OPN4, OPN5, ITGA5, ITGB1, ITGA6, ITGA3, ITGA2
